Paper: PMC5832415 (part 1 of 2)
Source: Rummagene, which extracts columns of genes from supplementary tables. Genes are given as human symbols even where the study used another organism, and not in the table's order.

Column: elife-31756-fig5-data1.xlsx-Sheet_1_Full_list-Unnamed_14
Caption: 2378 pSMAD1/5 peaks and 2440 SMAD3 peaks identified in response to TGF-β after filtering (**Figure 5—source data 1**)  ChIP-seq datasets
Genes (1293): CTTN, CD28, LRRC8A, CYP11A1, CAV3, ANTXR1, SMAD3, CD44, LMF1, ROR1, ACO1, ETAA1, SPRED2, EFNB2, SIK1, IRF2BPL, TSKS, UCK1, MSANTD2, MARCHF4, BTBD16, NIBAN2, DAAM2, ZNF839, TRAM2, ADAMTS6, IL11, BDH1, WSB2, CALML3, CST4, DAD1, DNM1L, ADGRL4, PECAM1, ZNF341, CLDN14, FAT1, EVL, EXT1, ACLY, DYSF, GNA12, FTSJ1, C17orf67, TMCC2, ACSL5, EPHA4, GDAP2, SH3TC2, JUNB, RRAD, SSBP3, ACP5, KLHL38, PTPN14, FHOD3, STK38L, MMP7, PTPRM, TBX3, CALM2, FRG1, STC1, ZNF469, CLDN23, MYLK2, SIPA1L3, PRKCE, IL1A, SLC17A5, SLC25A45, TFAP2C, PFKFB3, HHAT, SAE1, ARMC9, EIF4A2, TRIO, BEND6, S100P, CHRM5, MMP17, ESX1, ELK3, RGS21, COL18A1, ZBTB17, ABCC3, SLC2A10, WNK2, TFEB, KCNIP3, METTL15, NFATC2, EYA2, AFAP1L2, PPP1R13L, TUFT1, ARRDC3, FKBP1A, SH3RF3, SPARC, RHOF, ITGB6, ZFYVE21, C6orf89, P2RY6, DNAJB5, P2RY2, MED24, LAMB1, ACOX3, PITPNC1, SYT15, CHST3, P3H2, MAP3K14, ENC1, LAMA1, RAP2B, ADAMTS15, CHAF1B, LTBP1, ENPP3, ID4, MB21D2, IGFBP7, STC2, ETFB, EGFR, HS3ST1, ENO1, MYEOV, VANGL1, BHLHE40, NUDCD3, GSDMC, TKT, ZHX2, SHROOM3, MSX2, A4GALT, ELN, BPI, CTIF, CLPTM1L, SUGCT, MMD, EIF4G1, EVPL, CAPN11, PLEKHG7, CYP24A1, HMGXB3, AFAP1, ADAMTS8, SLC35F2, XXYLT1, FAM50B, DUSP10, CHST11, CD55, CDS1, PTPN20, MRTFA, ASPSCR1, EVC2, ABCD1, CRIM1, ZNF763, KCNJ2, ALOX5AP, GPR157, CPE, PTPRK, LDLRAD3, AJUBA, TMEM101, ZZEF1, CCR7, TCP11, RAD51B, TRPM8, NOL4L, CDHR2, FGF3, ZNF703, NECTIN2, RHOBTB3, RPL3, FGF1, STRA8, CDK5RAP2, ZNF621, NDUFA12, ABTB2, VGLL3, YTHDF1, ETV6, GRHL2, BTBD9, NTN4, ZFAND2A, KLF7, MYO16, ZMIZ1, CACHD1, LRP5, TEK, OSBPL10, FOXQ1, ODC1, ETV7, PHLDB2, ATOX1, PLEKHA7, CTAG1A, STOML1, CRYAA, ZFHX3, TIMP2, EFR3A, ZNF462, FRMD3, SPSB1, CUBN, GSTP1, NHEJ1, BCOR, SPRY4, MYT1L, STEAP3, PC, DACT1, SLC2A1, FOXN3, VIM, UNC93A, TAGLN2, FIBCD1, LSAMP, CXCR5, ACAA2, SCT, PLPP4, SIN3B, SMURF2, DDX47, WIPF1, ASL, FUT8, TULP4, BMP6, HAS2, SLC11A1, FGFRL1, PRKCH, LYZL2, EMB, B4GALT5, DNMT3B, SMAD7, FOXA2, VAV1, FRMD5, LIMCH1, PYGB, CSF2, FOXS1, SMOX, DDB2, SPTBN1, COBL, SKIL, DYNLT4, ZBTB38, ARK2N, DNAJB12, RALGDS, HMGA1, NSUN3, TRANK1, TNFAIP8, SYT12, CD7, RAD18, PRSS23, FAHD2A, RHOB, COA1, CDON, SAP30BP, EPN2, PTPN1, EDN2, HIVEP3, FOSL1, PITPNM2, DENND2B, ANKRD33B, CORO2B, CHST15, SPECC1, NFIA, CDH13, TACC2, CST6, PRAG1, IER2, UACA, FZD2, BABAM2, BLOC1S2, TPRG1, EEF1E1, SCUBE1, HNF4A, UNC13A, JUP, BCL2L1, VAV2, GAS7, TRIM47, TMEM132D, MACC1, DYNC1I1, OSBPL3, ELOVL2, PPFIA1, CRTAC1, ABCA1, MLXIP, F13A1, PHLDB1, PKP1, LIMS1, SEMA7A, ZMYND8, GTF2I, HTR1D, CDH22, CDC42BPG, COL4A1, HM13, RUMY1, MGLL, ECI2, COL6A3, SLC7A5, WDR25, SZT2, ACTB, UCK2, ZSCAN20, ORC2, AMIGO2, CDC42EP4, NHERF2, ABLIM2, ATXN7L1, SYNJ2, EPS8L2, AOPEP, KCTD16, GRHL3, CCN2, NKX2-6, PI16, CATSPER1, ERI3, NT5E, DHRS3, AUH, HK1, GFPT2, CPNE5, PRR18, SLC4A7, LAMA5, EFHB, GNG2, SYNDIG1, IL21R, CDCP2, NPAS2, SLCO4A1, FSCN1, TSPAN14, SH3KBP1, KCNQ5, ABHD5, NTM, PLAT, ST3GAL1, ID3, UBASH3B, ABCC12, POLM, NOL10, FAXDC2, SUSD4, TGFA, BMF, TGM2, ZNF608, CLNK, CGB8, CD83, BBS10, FLNB, MICAL3, KSR1, SLC45A1, RXRA, ADAMTS16, SDCCAG8, TEX101, G3BP1, STK40, FASLG, ITPR1, RNLS, CLEC10A, TMEM65, TOX, TUBGCP2, TCF4, CCN4, ARSI, DKK3, UBE4B, ERCC1, ATRNL1, SHH, GPR68, S100A2, MYL10, ITGB5, GIP, LTBP2, AFF3, MMP2, AHNAK2, RAB31, DUSP5, ARHGEF28, RGMB, PPARG, PDLIM7, CD58, PRDM11, CBX4, IRF2BP2, SLX9, ALG14, ERC1, TLN2, ATXN10, PSAP, SPTB, CDC42EP3, CDH6, RND1, CLXN, EEPD1, PGCKA1, ADAMTS12, SLC44A1, C16orf95, CTSZ, MICAL2, GLI2, MRPL14, MALL, KCNA5, ADAMTS7, AMPD3, LAMC1, ITGA3, TSPAN18, CCDC12, YIF1B, COPS8, CDCA4, SPDEF, E2F3, ST3GAL3, LITAF, ABLIM1, LAMB3, C3orf80, FNDC3B, SNAP47, PEDS1, ERBIN, NTSR1, ASAP2, NSFL1C, TTC8, UNCX, PGRMC2, CTNND2, SOCS2, THBS2, LBR, TTLL11, VAC14, CDKN3, TMEM270, MUC2, PXN, CAMK2G, ZNF365, SHCBP1L, COPRS, TAF1L, PTK2, SLC38A2, TRERF1, ITPK1, ARSB, ARMC7, MVB12B, ABHD12, SLC6A6, IRAG1, LHFPL5, MYLK, MPRIP, WEE1, ANKRD1, PCGF2, PMEPA1, GUCA1B, SERPINA5, ANXA8, KANK1, ZNF41, MB, PTPRC, PLEKHA2, SH3BP1, PLXNA4, KIF25, TSPAN2, CNIH3, SFTPB, AGXT2, SSH1, TICAM1, PFDN4, PPCDC, ADGRF1, EFHD2, SOCS6, ATXN1, ANKLE2, LIPC, AXL, ELAPOR1, KCNMA1, RBM19, IGFL3, ARID3A, ATP13A2, CCND1, TTC39C, FLNA, GPR37L1, INSIG1, TMEM174, BCL9L, RAPGEF1, RNF43, TMCO4, ENKUR, INPP4B, FEZ2, BMAL1, MAFK, UNC13D, ANKRD11, PAWR, PACSIN2, LOXL1, PCDH1, KDM3A, DAAM1, PAPPA, CIMIP1, HOOK2, CARD10, PLXNA2, MAMDC2, KCTD11, MLPH, EMSY, SLMAP, EED, TRIB1, F2RL1, EXOC3L4, MARCHF3, HS1BP3, GRK5, DENND1A, MYH9, GYPA, RBMS3, ABHD4, FNIP2, FAM107B, ARHGEF37, DNM3, ATOH8, TUBA4B, DNAJB6, SIRT4, DTNA, TRUB2, XRCC1, FSTL3, HSF2BP, ST3GAL5, IGF2BP3, TMEM45B, TNFRSF12A, EPHB2, SDC4, CCBE1, TCF7L2, GRAMD2B, MAML2, RIN3, JTB, KATNIP, NCOR2, NPR3, TIAM2, PTPRS, ANK1, LUZP1, AP3S2, BMP1, LYZL1, ARHGEF18, ANKRD55, SLIT2, SERPINE1, ACTBL2, LRP1, PLEKHG3, TIAM1, ZFP36L1, UBAP1, CRCT1, GLP2R, DLGAP1, PGPEP1, FSTL1, CCNY, CELF2, PLEKHG4B, SCN5A, PCED1B, CREB3L1, PTPRJ, PPARD, USP12, SLC26A11, ZNF570, ME3, SYT8, TRIM67, DMBX1, RIPOR3, ITGB3, SLC1A7, ITGAV, LACTB, DCAF5, GADD45B, STARD10, ELP4, PGM1, DCPS, SCARB1, FRMD4B, NEK2, ARHGAP22, LTBP3, GALNT10, TMEM266, MISP, LIPH, LRRC4C, TXNDC16, RDH14, SLC39A11, ITGB1, KCNF1, TES, PARN, PTGES, LFNG, TRIP10, RUNX3, C11orf91, LHX1, CLN8, ZFAND5, GALNT6, KCNJ12, BMP7, CPEB4, JCAD, GATA3, COL4A2, MAP2K3, PCNX1, H6PD, TCEA2, GBF1, HRH1, KIAA1755, SH3PXD2A, IQGAP2, ENPP7, MAG, DVL1, ASB6, COL28A1, ARRDC2, ANK3, TRIM66, SORCS2, ERGIC1, FOXD1, FABP6, ANGPTL4, CXCL13, PRKAR1B, ZNF366, TMEM170B, PLCXD3, OTUB2, TSPAN15, GRAPL, BIRC2, BIRC7, IPO7, PTGIS, PLCH2, GADD45A, NOTCH2, FRMD4A, ABR, HORMAD2, CTNNB1, KDM6B, SMG9, LGR6, COQ8B, OGFRL1, NCR2, OSBPL9, PLEK2, RAI14, RUSC2, MEOX1, SUN3, OLFML2A, CYP27C1, PLEC, SOX9, TTC7A, SH3PXD2B, DPF3, KCTD6, NSG2, EHD1, MOB2, PODXL, ZDHHC17, KRABD4, TOMM20, BICD1, PTDSS1, CITED4, LPP, MYO10, NOX3, FMN1, SOX30, NFIL3, FERMT2, PDGFC, OPA1, OSTN, METRNL, LHX2, PHLDA1, CHCHD6, HTRA3, MAF, CUX1, SLC29A3, BIN1, IRAK2, TEAD3, TNS4, CGB5, DDX60L, ZCCHC14, RASA4, ABL1, HEG1, COL1A1, LASP1, PRPS1, SPP2, MTCL1, JAK1, FHL2, SELL, LRATD2, NENF, CDKN1A, HPS4, KCNJ15, PDGFB, STK24, JARID2, MAML1, DDIT4, ELFN2, CBLB, ZNF34, COL7A1, BCL3, TMC7, PLCE1, IGF1, SLC44A3, TGFBI, E2F7, ROBO4, MYO1F, CBX7, ALYREF, PRSS3, SH2B3, DLC1, KANK4, NEDD9, ANXA5, PIM1, TGFBR2, FGGY, POC1A, VEGFA, RRAS, CAMK1D, PPP6R1, ETS2, TNC, GSE1, ERRFI1, CHMP6, ANO1, ETV4, ATP6V1G1, AQP7, ADAMTSL3, HEXIM2, QKI, CNTNAP3, CAV2, JMJD6, TJP1, CCDC57, SLC35D4, IGFBP3, CCND3, KDM4B, TBC1D7, DNMBP, TBC1D22A, DOCK2, MREG, BAIAP2L1, CEBPB, LRRC8C, RHOD, ARHGAP32, TTI1, CXXC5, SERTAD4, SGCA, RASSF5, MMUT, TFAP2B, NEDD4L, NFIX, PDXK, NAV1, IQSEC2, ZNF367, TRIB2, MARCKS, AGO2, GRB10, ENG, XTBD1, CPNE7, WNT7B, NR1D1, KDM8, LIMK1, SIGLEC15, RASGRF2, SLC2A12, ERG, CLMP, SERP2, XKR7, PDE5A, GFOD1, CDH4, RASSF10, ID1, HLCS, IFNGR2, DPY19L1, ITGAE, KLF4, SORL1, CDH1, FSIP2, PPP1R14B, FOSL2, STOML2, HECW2, ULK4, MYO7B, WDR74, VRK2, ASAP1, ANKS1B, GNG7, MORF4L2, TG, SMAD6, TRAPPC10, USP43, ACTN1, SARDH, UNC5CL, LAPTM5, EXD3, AZIN1, STAC, LIF, TRPV4, TBC1D2B, CCDC7, AMTN, SHANK2, MYLK4, EDN1, ADGRB3, MOK, NNMT, HES1, FURIN, TGFB2, YEATS4, SNTB1, ELF3, MN1, EHD4, GALNT9, GAREM1, CD38, TSPAN5, NSUN6, MRC2, PTPRR, RUNX1, ETS1, PFDN1, CYP26B1, MAGI3, LY9, PKIG, WDR27, BEST3, BANP, CCDC34, CAPZB, FRAS1, DLEU7, CRISPLD2, ANXA8L1, PPM1H, VMP1, CRYL1, SPRY2, RTL6, DYM, KLHL26, BASP1, GCGR, ATP6V0A1, CNOT6L, CWC27, SGCG, KCNH5, ADTRP, MBOAT2, PPIL1, SLC29A1, ATP10D, CD151, BCAR1, INO80C, FLRT2, HSD17B12, SSPN, RHBDF2, BPGM, S100A16, SEC14L1, KLF10, RBPJ, PRKACB, TOX2, DOP1B, FBXL13, SHROOM2, CDYL, CSNK1G3, PRRX2, ASB2, RARA, IFFO2, CCDC124, MDFI, CDK17, ZNF165, ZNF665, WFDC3, MTHFD1L, NANOS1, DAP, SLC24A3, NEK6, MAX, COL5A1, SLC37A2, SFT2D3, MDGA1, TGIF1, KIF18A, ARHGAP26, DLX2, CSF1R, GRAMD1A, CLIP2, NMNAT2, SPON1, SKI, MT2A, COL27A1, RAP1GAP2, DNAH17, FHIT, MRGBP, WDR81, LDHA, NRP1, SNX30, ATP9A, NUAK1, PIGL, PLB1, JAG1, NAV2, FAM25G, RPRD1B, SLC12A8, PTPRU, F3, SPINK1, RNF216, PRKCA, LRRC43, ZNF792, BBOX1, ITPR3, CTAGE1, CRTC1, SH3BP4, SIGLEC6, RGS10, POTEG, FAM20C, N4BP2, RAB5C, CYP46A1, TCP11L2, NR2F6, SLC25A37, LBH, CSRNP1, RD3, DYRK1A, GRAP, POLR2J, PADI1, STX1A, TINAGL1, FOSB, TMEM190, LRRC74A, TK2, SCIN, NTRK3, PLPP3, SLC28A1, SYNPO, SSBP2, RRAS2, IGF1R, SLC6A9, KRTAP2-1, MTMR1, IL1RAP, TFIP11, ABCB9, CCDC97, EHF, SHISAL1, APBB2, PRKAG2, INS-IGF2, KLF2, SYT13, DPP9, SVIL, ST14, KIF27, GTSF1L, ADGRG1, GALNT18, STRA6, CAP2, SH3BP5L, KRT81, SDC1, ZFAND3, MRPS22, ENSA, CDH2, APCS, PALLD, VPS28, MALT1, DOCK9, ARFRP1, UQCRHL, PCTP, RASGRF1, MCFD2, DEDD2, KPNA7, DNAJB1, NUP160, GALNT2, EIF4E, DGKI, TNFSF8, RIN2, SSUH2, EIF2B2, MEAK7, RUNX2, PLXND1, NOVA2, AMZ1, PXK, ABCB8, CCDC88B, GARNL3, MAPK13, NECTIN4, KCNN4, VGLL4, KCNN1, FOXP1, SNX19, DNAH5, KLF6, SMG6, RALGPS1, ANXA2, CCN1, WDR70, TPCN2, FZR1, CLSTN1, ADAM12, CELSR2, NPLOC4, BMPR1B, SOCS3, C1orf116, COXFA4L3, UQCC1, ITGA2, ADAM19, TENT4A, PDE6A, PRR5L, SHB, TNFRSF8, CCDC85C, B4GALNT2, SRP9, GPR107, CAPG, SEPTIN9, AHR, EEIG1, TMEM17, NCOA3, COL16A1, POMT2, WNT9A, C11orf68, EPHA2, TTLL1, EGFL7, KCNAB1, SYN3, ADRA1B, CDRT4, PXDN, FOXP4, WWC1, RPS14, FOXE1, KRT80, SPINT2, ANK2, PURB, ADORA2B, JADE1, TRIM56, CORO1C, SLC3A1, GIGYF2, HAO2, ASB13, CLDN10, TNS3, COPB1, LDLR, PIEZO1, NAV3, NRP2, FOXL1, ZFP36L2, KLHL29, NID1, ZNF460, ROBO1, RND3, RASA3, IL12RB1, PTPRE, RPH3A, ARID5A, RBKS, ABLIM3, IRS2, PRICKLE2, VPS35L, CUEDC1, SCUBE3, BCAR3, CACNG6

Column: elife-31756-fig5-data1.xlsx-Sheet_1_Full_list-Unnamed_16
Caption: 2378 pSMAD1/5 peaks and 2440 SMAD3 peaks identified in response to TGF-β after filtering (**Figure 5—source data 1**)  ChIP-seq datasets
Genes (1281): EEF1B2, CSNK1A1, SLC16A11, PLA2R1, ADAMTS8, JMJD4, TSPAN15, DDAH1, TSPO2, KIAA0513, PRRX2, RRAS2, MLH1, BLOC1S2, SNX27, FGFR1, CNPY1, PPID, PRICKLE4, NTMT1, EHBP1, DPP9, BLOC1S4, SH2D4B, RHOD, USP38, LCE3C, RWDD3, SPEN, HPS4, ARHGAP26, PARD6B, PPP1R12B, JUN, MEGF10, PXN, COMMD7, TMEM63B, ARHGAP30, CDX1, HIVEP1, SNORC, PRKAA2, ATP2B1, TNFRSF9, SLC39A1, PDIA6, ELOF1, ARL5B, NKX6-1, IGF1, SMC5, CTDSP1, CLRN3, STPG4, DIRAS2, NOL4L, GOLGA5, LRRC4C, HABP2, USP24, EMD, LRRC43, ANP32B, ORM1, LHX5, SLC35B3, WDR3, FGD4, HEG1, BLVRA, YWHAZ, TALDO1, STAT6, CDC16, DNTTIP1, SRBD1, TRIO, ZNRD2, EPCAM, HSDL2, PLB1, TARS1, SOX18, BCAP31, SCGB3A2, ITGA6, NR1H3, TLE3, PRKDC, INIP, WBP2, CAMK2B, KAT2A, VRK2, TPM1, BAG3, GALR2, CXCR5, SPATA31A1, S100A1, CPXM2, CTPS1, PHETA1, HAUS4, FSD1L, HAS2, SMAD6, SEC61G, CIMIP1, EFCAB13, BCAR1, ARL4A, CDKN3, MUC13, MCL1, AP1S1, EML5, ANXA3, ANPEP, PTP4A3, CALD1, TANGO6, ULK1, CEP120, TMEM91, KLF10, ALOX5AP, LDHA, YOD1, DHRS4, GNPDA1, HES1, RPL12, STX8, RIPPLY3, FKBP10, HOOK2, HMGB3, PPWD1, GLRB, ERLIN2, ARHGAP32, C8orf48, NKX3-1, NEDD9, ANKRD20A1, PCTP, CIPC, KLLN, DLK1, DUSP10, ZFYVE26, DDX23, LTC4S, CHMP4B, ROR1, LMOD1, SEPTIN9, KLHDC4, CDT1, ARL8B, SYNM, TBC1D12, ZNF469, SLC45A1, LMCD1, CDYL, NDUFV2, DLG1, KRTAP1-1, SMG6, H2AZ2, MPRIP, C19orf44, MEN1, DLG5, HSD3B2, NCS1, DHFR2, LUZP1, ALKBH3, ANP32A, CTSD, C5orf52, GINS1, SPR, NAA20, CKAP4, MED9, LAMB3, RHOJ, PAPPA, AHNAK2, MSX2, DEFB112, PARVA, MKKS, TNFRSF10A, TYW2, ADAMTS9, CDKN1A, COQ4, OR10J5, AP2A1, CES2, TINAGL1, MAPK8IP3, RASGRP3, DST, MAP1S, NFKB2, MILR1, CDC42EP3, SLC30A1, DOHH, DENND1A, TFB1M, BIK, RRP1, FRMD3, DCAF12, MAP4K3, ADAM8, NKX2-5, FAM114A2, KIAA1586, CYB5R3, CD34, YTHDF1, ARMC12, PRSS23, BIRC7, NFIA, IKBKB, WNT5B, NEK6, FLI1, NEURL3, ASAP2, SLK, JKAMP, RBPJ, ST3GAL5, TNFRSF13B, ME3, EYA2, HNF4A, PPIL3, SH2D3C, ZNF251, VSIR, LIMS1, PML, MMADHC, LAPTM4A, COQ8B, OXTR, NUDT5, ARRDC5, NKD2, ITGB8, STPG2, C17orf58, MIOS, TMEM190, AATF, DAAM1, ZNF414, SLC25A33, PODXL, NIBAN2, PDE3B, RNF213, KIAA1755, ANK1, KCNJ15, PLAU, PROC, FAM131A, MTHFSD, KCNJ18, ZFPM1, EPB41L1, S100A3, IGF2BP1, RHBDD1, PEDS1, SYNGR1, GAS7, CERK, AVEN, CIB3, PTPRB, CORO2B, ENKUR, HRH1, SELP, COL4A2, SH3KBP1, ADAM19, TNFAIP8, KYAT1, UBE2E1, PALLD, GUCA2B, ITGAV, SLC6A9, ABLIM1, SPTLC1, SVIL, SREK1IP1, SOCS3, SAP30L, RIN2, ODAD4, ANK3, QTGAL, C6orf120, ADO, KCNG1, GPR108, POFUT2, SLC26A1, CALML5, ARHGAP22, C6orf89, KDM5C, MLPH, FOXF2, LIMS2, PPP1R3G, RUNX1, CGRRF1, SLC4A8, PHYHD1, PEX10, HYI, TMEM59, TOX2, MCHR1, E2F3, DTNBP1, VEZT, ASCC1, CELF2, ECI2, ADGRF5, OR13C9, NDUFA3, EDN2, ATP5PD, GSE1, SHCBP1L, COMMD8, DENND10, TLL1, KRTAP19-8, FSTL1, IFT46, ABHD6, PRB2, TECPR1, PMAIP1, NTF3, CENPQ, ARL4C, CGB2, ZEB1, QRFP, DNAH5, SLC26A2, HHIP, TMEM72, ATP6V1G3, DGKZ, STX10, ZNF354A, SLC2A5, NCOA5, HTR2B, NPC2, ABL1, PXDC1, BHLHE41, DIPK2B, DDC, USP44, NCOA3, SRP14, APOL2, HAP1, RAD9A, FANCE, CAPRIN2, MRPS10, SLC25A51, THBS1, BPIFC, CSNK2A3, POLD4, SLC38A1, SLC29A1, IRAG1, ZNF175, SMG7, GJD4, FRS2, CHURC1, TRAPPC9, NUP155, SLC39A6, PIGC, BMAL1, GPR137C, F13A1, SHOC1, EPHB6, MAP1LC3B, PDK4, ICE1, HSPA8, MBOAT2, TAF5L, CBX7, CCN4, EIF1AD, PGRMC2, SMAD7, TNPO1, ATP10A, MTERF3, WDR87, GSX2, SMURF1, OAS1, LRRC14B, KCNN1, ANGPTL8, DENND3, STT3B, GKN2, TSC2, ITGB3BP, MRPS23, SYN2, CCND1, CGB1, FBXO32, HUS1, FKBP1A, ZFYVE28, B4GALNT2, LRRC19, UBTD2, TBC1D31, ZMYND8, SNX19, STXBP1, ABRAXAS1, SH2D3A, PSMD12, CPT2, DHRS7C, ZNF839, DTNA, AADACL4, RAB5A, KCNH1, PI16, DNAH8, TEKT3, PHACTR1, WASHC2A, NFATC2, PEF1, FAM167B, WARS1, AVPR1B, AKAP12, P2RY2, KCTD6, NDRG1, KLC4, VIT, LANCL2, GRHL3, LPCAT1, FRMD6, DYRK3, WNT3A, LMNB2, CD22, DGKE, C6, ZNRF4, CLPS, PSAP, ATOX1, RAD23B, E2F7, BABAM2, STK33, ETFB, CHMP2B, ARFGAP3, PDXP, TACC2, SLC4A9, PHC2, CAMSAP2, ARHGAP5, FLYWCH2, SCUBE3, MIER3, CSRP2, OSBPL9, LRRC45, CAT, RETREG2, TCP11, ZNF844, CMBL, MARCHF10, CKAP2L, ISL2, TMEM215, FABP6, COQ7, SH3TC1, HABP4, ETV4, SLC20A1, KLF7, PSD2, NCOR2, HIF1A, ARRDC2, PLEKHG7, RARA, SPDYE1, SLC44A3, BTBD19, EPC1, OSR1, RAB15, ZC3H15, DBN1, RUNX3, WHRN, E2F2, C6orf132, OGFR, NSMCE4A, ADGRG1, DHTKD1, METTL27, TRIM66, SCN1B, ZFAND2A, RPL26L1, TGM2, TOR1B, SLC38A5, SPP2, GORASP1, TMEM88, PSMB3, TNFSF8, UPF1, PMEPA1, FIBCD1, RFT1, APOH, SYT12, AMBN, ERVFRD-1, FRMD8, CRTC1, RPL24, ZBTB20, ZNF532, WDR91, ATP5F1A, UVRAG, RAG1, PACC1, CHST9, HAUS1, CYP11A1, TRMT44, PRKAG2, PICALM, ADCY8, MAMLD1, CCDC174, LBR, CAMK2A, RPS6KA5, HNRNPUL1, C5orf22, LFNG, ANKRD18B, CCDC157, VLDLR, ATP2A3, POLE, NSUN2, FBRSL1, MFSD8, BCL2L14, DNAJB2, SMNDC1, BLID, TIMCC, ANLN, AFAP1L1, SMAD5, TASOR2, IMMP1L, SYNPO, DUSP4, EVC, BABAM1, HEXB, ACTB, SIRPA, KDM1A, GRAMD1A, SLA, PPP4R1, SLC39A4, SMC4, REV1, FAM163B, GPR17, RPLP0, GPR143, GOLM2, ZNF365, STX5, LAMA1, FLNB, TTLL9, CNN3, HOOK1, PTPRK, CRTAM, CCDC172, WDR38, OGFOD2, ANO10, FBXL5, SARDH, ACTN1, HDGFL1, HHIPL1, PLXNA1, MCUR1, TMEM95, RASA2, C11orf86, GDF10, ABR, OSBPL8, OTOGL, F2RL3, TRIM43, ST3GAL4, SMC3, PYY, LYPLAL1, ZNF526, ZFP36L1, TMTC2, HSPA14, C19orf33, ANKRD18A, C1orf105, SRARP, APCDD1L, GRINA, MCFD2, SIRAL1, CYP24A1, RNF126, ROBO1, DAP, FUBP1, FES, C12orf71, AKR1E2, CRLF1, ENTPD4, PDE5A, KIF18A, CBX8, FAAP20, CCDC92, CWF19L1, TNNI2, USP1, BCAS1, ETS2, IL11, DHX32, TNS4, EML1, DSTYK, TTC19, ACSL6, FRMD4A, HTRA4, UBASH3B, PRG4, TNFAIP2, SLC16A3, RAVER2, G3BP1, CFAP20DC, SSH1, ARTN, IKBIP, PPP6R3, YY1, SCAF1, CLDN14, SIK1, ZNF217, CCDC61, BAK1, CDHR3, NTM, PALM2AKAP2, FUT8, LY86, TMEM41A, FIBP, ZNF347, TIAM2, KRT86, EPN2, RPP25, ABLIM2, UBXN2A, SLC1A4, LGALS9, GPR137B, PPP1CB, SKIL, RUSC2, IER5L, NEMF, NBEAL2, RAB11B, FBXL18, NUP160, GCNT7, INTS1, WASHC5, MAP3K15, TBL1XR1, TMEM9, POLR1G, FOXA2, B3GAT2, RTTN, SOX8, ADARB2, AFAP1, SAMD11, SPATA9, TTC7A, BNIP2, SSTR2, TRAPPC12, LGI3, IRF2BP2, RAB39A, TPRA1, CLNK, NCOR1, UBE2O, ASIC3, RIOK3, RAD1, MRPL1, CST3, TMEM123, DELE1, CDC42BPG, FGGY, PKNOX2, CDKAL1, AGR3, WEE1, NR2F1, ASB2, MTMR2, LECT2, IGFL4, PTRH2, HHAT, PTPRJ, FHL2, SERPINE1, CCDC33, THBS2, TIGD6, DCLK1, BTF3, ID1, SNN, TMC1, ZBTB7C, STX16, FAM78A, PKD2L1, SMG1, TMEM100, STK17B, ABHD4, CDRT15, ZC3H12A, DPEP1, ZNF283, SIKE1, KANK3, EVA1B, PRR5L, SETD1B, RAB3GAP2, PLCB3, MYDGF, BRSK1, BIRC2, ALKBH4, CHLSN, PDE8A, NXPH2, GPRIN2, SERINC3, BCAR3, PAIP2B, JUNB, RBM7, TLR5, PTH, EHF, TPX2, COX4I2, SPO11, CTSH, GRM4, CTRC, PINLYP, SFRP5, ARAF, NAGLU, FOXP1, PRDM10, SYS1, NOTUM, CTAGE9, EEIG1, KRR1, KDM2A, CAV3, RASA1, MAST3, PTBP1, CKLF, SMARCAL1, RFC2, SLC44A1, CPSF3, CDC42EP1, RAB8B, KRT19, R3HDM4, DIO2, TCF4, MRGBP, TBX5, CCND3, KHDC3L, ITGB4, HMGA2, ALG9, TMEM207, FN1, ABHD10, ATXN3L, ITGB1, MDGA1, SLC9A8, SGTB, SPRY4, CDC27, APBB2, CBLC, MTNR1A, TMEM41B, EXOC2, MSL1, RNF113B, CAV2, GPR12, JAG1, IFT88, GTF3C1, RPL31, GPR155, PRLH, LAMC1, DOCK1, LHX2, SUZ12, CHST15, SMAD3, MUC5B, RALGDS, DDX60L, PFKFB4, BANP, KCNB1, SMC6, EML6, ANKRA2, PTX3, IGFBP7, SPTBN5, GADD45GIP1, VANGL1, AEBP1, ANO1, ATP6V1D, TATDN2, EXD2, TOMM40, BEND7, KCNAB1, RUMY2, POLR3A, SLC25A53, XRCC3, MRGPRF, LRRC17, SDCBP2, SCHIP1, TTLL12, ZNF543, RBBP8, ERRFI1, TTI1, BRAT1, BASP1, NINJ1, LAMC2, RAB1A, ZNF569, BCL10, RRP1B, ANGEL1, SRRD, VIM, GK3, THAP12, FGF12, ZNF706, LASP1NB, UBE2U, MEOX1, ROPN1, ESAM, ALDH4A1, NAP1L1, HCRTR1, CCM2L, YIPF5, UCHL1, GARNL3, VPS26C, DCAF4, SMURF2, SACK1C, PGF, PWP2, FCN2, MFNG, MXRA7, TBC1D19, SERPINA3, TTC1, RAB3IP, EVI2A, SIM2, EIF4E1B, HEPN1, CDH11, NMNAT1, ZNF860, SLC22A31, KIRREL3, ARAP1, LRRC49, ABLIM3, TNFRSF6B, MORN5, BOD1, GSTZ1, FZD10, RGS1, FCAMR, CSRP1, SAMD12, NOXA1, ITGA3, SMG9, CAMKMT, TMEM181, EPAS1, JARID2, CLBA1, SAMD13, SSUH2, TANC2, TCP11L2, CFAP276, TP63, BRPF3, ODC1, SACK1G, FGF4, CRYBB1, LCLAT1, IL6ST, FAM131C, EGFL7, SELPLG, UPK2, NATD1, ARHGEF18, DYNLRB2, AMOTL2, TRIML2, NSMAF, COL19A1, DDX5, KANK1, PIGO, SH3TC2, MID2, S100Z, FAAP100, PKN2, CTLA4, MORF4L1, LIMK1, TREM1, DAD1, GDF7, EIF4E, GPALPP1, RPS23, CCDC50, ENTREP2, TRMT112, CD93, EIF4H, LMOD3, PRDM11, MICAL2, APIP, TOP2A, MECR, PLEKHA1, IL17B, ZNF488, FADD, CCDC186, NKX2-6, INTS11, FAM8A1, LPCAT2, NOPCHAP1, G6PD, PSD3, TP53I11, ERCC1, RTRAF, CEBPB, UCK1, GRB10, ADAMTS15, CLDN20, BOD1L1, KIF6, ZNG1F, TNFRSF10B, MEIOC, PLCD3, AFDN, CD48, COX15, LTA4H, PDHA2, KLHL36, MYOZ3, ZGPAT, PARP8, BNIP5, CEP170, TBC1D7, GRAMD2B, LHFPL2, SEMA7A, PLEC, TACR2, CNOT8, DOCK9, NACC1, CYB5R5, PRP4K, TMPO, CABP2, CFAP45, AOPEP, PDGFA, PADI3, KIF1B, TUBB1, SLC2A8, BFAR, NDST1, COL4A1, BIN1, TMEM170B, FGD6, RPS10, FCF1, RXFP3, CLDN6, SUPT4H1, ATG10, CUX1, ANAPC11, PRMT2IP, TNC, PTPRE, TMEM169, CPSF4L, TSPAN4, LTBP1, SPATA31G1, GKAP1, SUPT3H, MCTS2, RFLNA, CABYR, DKK3, TPRG1, APOL6, PTDSS1, TSEN2, PUM2, DRAP1, CDH23, EEF1A1, CAPG, ARPC1A, MINDY2, PGCKA1, EPHX1, OTUD3, GPR31, SPATA2, TGIF1, POLR2J3, PDGFB, CDH4, FOSL2, NREP, BAIAP2, KCNIP3, MFAP2, GNLY, PRSS3, BPI, DLX6, SPATA32, U2AF1, LAMC3, CAPRIN1, CDHR5, GDE1, GSDME, ASB6, THOP1, SLC4A7, GGPS1, UBE2V1, IGFBP4, RSU1, ZNF511, ARHGEF17, TRPV4, ZNF518B, RAB44, GRAP, MAPK9, PPDPFL, EPPK1, RAB22A, CCDC167, JADE2, PEBP1, ASL, MYLK, MEDAG, KDM3A, GRAPL, COL6A3, SNAPC1, BACH1, TBC1D22B, PRAG1, RARS1, TAF9, CLDN16, FBXO31, MNX1, GAS6, NAV2, SCMH1, GTF2H5, LSG1, PTPN1, MTPAP, SLC26A3, ZMIZ1, FAM43A, ZNF608, THOC6, MKRN3, AKR7A2, TRDMT1, AK4, CTSO, TNFRSF1B, ZFHX3, PITRM1, TGFBR2, RPRD1B, CST7, GNPNAT1, CENPF, PGS1, IL21R, CCN5, RNASEH2A, TBX18, WDR81, OTULINL, C1QL2, MBD4, RAI14, TTLL2, SEC14L1, PLD1, NCF1, RNF220, CSNK1D, COL5A1, NRP1, WDR26, HTR7, NEDD1, ZNF575, TNFSF15, GDF15
